Paper: PMC11134425
Gene lists read by software from the paper's tables and supplementary files (Rummagene). Names were converted to human gene symbols, whatever the organism studied; row order is not kept.

Column: jcav15p3381.nxml-Table_2-Gene_ID
Genes (10): BCL2L10, BTK, CX3CR1, DAPK2, DDIT4, ERO1A, KRT18, KRT8, MELK, PERP
